Paper: PMC6433297
Gene lists read by software from the paper's tables and supplementary files (Rummagene). Names were converted to human gene symbols, whatever the organism studied; row order is not kept.

Column: pbio.3000178.s011.xlsx-B-Unnamed_0
Caption: quiescence conditions in fibroblast cells [14], with only one overlap between the two lists (**S4 Table**)  Overlap between S3 Table and a published “fibroblast quiescence program” [14].(XLSX)  Click here for additional data file
Genes (5): STMN1 CCNB1 HNRNPM RCC1 NCAPD2

Column: pbio.3000178.s011.xlsx-C-Unnamed_0
Genes (19): CDKN3 CCNB1 CKS2 STMN1 GGH LMNB1 TK1 TMPO HNRNPM TYMS CDC20 USP14 H4C3 FOXM1 NCAPD2 RCC1 DLGAP5 CENPA UBE2S

Column: pbio.3000178.s011.xlsx-D-Unnamed_0
Genes (29): SAT1 CEBPD CTSO LRP1 COL4A5 LAMP2 LEPROT NFKB2 APP C1R MXI1 IL1R1 MUC1 HLA-E GM2A IGBP1 CCND2 SERPINF1 SPG7 TRIM22 STOM PTPRK C1S ERBB2 FAT1 GPNMB BCL6 BMP1 MYLK

Column: pbio.3000178.s010.xlsx-Down_in_Quiescence-Ensembl_Gene_ID; pbio.3000178.s010.xlsx-Down_in_Quiescence-Gene_Symbol
Caption: are transcriptionally up-regulated in all five forms of quiescence (Fig 2C, S4B Fig and **S3 Table**)  List of genes universally up- or down-regulated in all five forms of quiescence.(XLSX)  Click here for additional data file
Genes (122): POM121C NASP TCOF1 SMC4 ARID1A KPNB1 USP22 POM121 RCC1 TFDP1 HMGA1 UBAP2L SMPD4 PSIP1 RBM14 USP39 MCM4 HADH SCAF4 HDGF PTBP1 CHAMP1 HNRNPU NCAPD2 DCTPP1 ANP32B MCM2 WBP11 DLAT SFPQ LARP1 HCFC1 SMC1A SLBP GPS1 TCERG1 ILF2 LRRC59 PNN ETV4 MMS22L PRRC2A NUCKS1 KIF22 ARHGDIA CPSF6 GMPS TMEM97 SKP2 STMN1 SF3B4 TRA2B CAD NPRL3 DEK DNMT1 EXOSC9 PTMA HSP90AA1 PROSER1 RNF138 GNL2 ILF3 ALYREF RFC4 TP53 MSH6 SNRPA DIS3L SGTA CBX1 CCNB1 SLC19A1 SRRM1 DUT SF3B2 PCNA MCM5 SMARCB1 HNRNPM CDC25A MCMBP SSRP1 PRCC HMGB1 EIF4G1 MDC1 MCM3 ZNF142 PPRC1 RBBP7 HSP90AB1 UHRF1 LBR TEAD4 PRPF19 RRP1 HNRNPK EWSR1 CHCHD4 PTGES3 MRPL37 USP10 CCT5 NUP188 RAD23A SRSF1 SRSF3 MRPL4 SART3 TOP1 PARP1 SKA3 RRP1B MPHOSPH9 WDR76 PSMD3 DDX39A PA2G4 KHSRP NSD2 CNOT9

Column: pbio.3000178.s010.xlsx-Up_in_Quiescence-Ensembl_Gene_ID
Genes (60): PPL NBPF14 AZGP1 GPATCH2L TACSTD2 S100A6 IRF6 PSAP CD63 MAN2B1 AHNAK2 MR1 DSC2 PTTG1IP CFLAR ANO9 NCSTN GOLGA8B GSN GOLGA8A COL17A1 SERINC1 NIPAL2 CST3 RPS19 CYB5R1 SCN3B ALS2CL SYTL1 YPEL5 KRT15 TMEM59 TXNIP DMXL1 EPS8L2 CLIP4 NMNAT2 CALCOCO1 NOTCH2NLA TMC4 RGS2 CHMP1B YPEL3 ZFYVE1 CDH13 DSG3 CD9 CHST2 SAT1 NADSYN1 ROS1 FXYD3 BLTP1 PERP LENG8 CCL28 PATJ PCYOX1 AHNAK CD109

Column: pbio.3000178.s010.xlsx-Up_in_Quiescence-Gene_Symbol
Genes (58): PSAP S100A6 PATJ CHMP1B SAT1 IRF6 ALS2CL NCSTN EPS8L2 SERINC1 AHNAK2 COL17A1 MR1 PERP MAN2B1 CFLAR NIPAL2 NADSYN1 CALCOCO1 ANO9 TMEM59 PPL CD9 BLTP1 DSC2 CD63 TXNIP LENG8 RGS2 GSN CD109 YPEL3 CLIP4 TACSTD2 AZGP1 CHST2 SYTL1 NMNAT2 GPATCH2L NBPF14 CST3 ZFYVE1 CCL28 DSG3 AHNAK PTTG1IP SCN3B DMXL1 ROS1 YPEL5 CDH13 FXYD3 RPS19 CYB5R1 PCYOX1 KRT15 TMC4 GOLGA8A

Column: pbio.3000178.s012.xlsx-DREAM_targets-BUB1B
Caption: the MuvB complex with B-Myb or FOXM1 (MMB-FOXM1) in the late cell cycle [27] (**S5 Table**)  List of DREAM and p53 targets used in Fig 2D.DREAM, dimerization partner, RB-like, E2F4, and multi-vulval class B.(XLSX)  Click here for additional data file
Genes (956): POU2F1 GABPB2 CNOT9 GATAD2A H1-5 FZR1 POLD3 UHRF1 NSMCE4A MYBL2 BARD1 H2BC17 ZNF207 CENPW POLR1F RASSF1 SLF2 HADH PYCR3 PEX3 ING1 WEE1 ZNF473 TARS1 ZGRF1 GMNN H3C15 TCEA1 CASP2 GRWD1 KHSRP MTF2 NCAPH SNRPD1 CEP192 MSH3 SMARCC1 JUND TCTN2 NEIL3 LRRCC1 DTYMK NUP54 FANCE NUP88 GPSM2 INIP RACGAP1 H2BC13 KAT7 ZNF551 MSH2 CDR2 H3C13 PRIM1 UBE2R2 KPNA2 AAAS PBK SIN3A TMEM109 FAAP24 SLC25A36 KIF2A HNRNPAB LARP7 CDC25B H3C10 ZNF273 CDCA5 BRD8 AP2B1 ZNF695 CKS2 ITGB3BP SFPQ METTL16 TUBG1 TOMM40 UACA RAD1 UBE2D3 E2F7 H1-3 CDCA4 CEP78 MASTL PIGW RFC2 CDC25C NUFIP2 TK1 TOB2 SPC24 SRSF3 HJURP HAUS1 H4C4 FN3KRP DBF4 ELP5 CEP55 GPATCH11 KIF20A POLE2 KPNA3 HNRNPD SNRPB FIGNL1 VPS26C R3HDM1 MXD3 GAS2L3 CMSS1 TNPO2 SSRP1 KNTC1 BYSL TAF1A INTS7 H2AC14 FEN1 GSTCD SRSF10 ORC1 DIAPH3 CNOT1 KIF15 RPS6KA5 SRSF1 NUP50 FANCG TROAP DYRK1A BIRC6 AUNIP LRR1 C18orf54 CEP295 NUP62 NUP35 WDR62 GPD2 CMC2 RBBP6 AGPAT5 USP39 SUZ12 KIF20B HNRNPDL LDAH H4C9 H3C8 BCAR3 GPR137C AFG2A XRCC1 HNRNPR KNOP1 CKAP2L CHAF1A EFHC1 PIGA MZT1 AARS1 CYP51A1 HASPIN TAF5 DSCC1 PTTG1 KIF23 ABHD10 BRCA2 NUF2 SLC25A40 POLE3 H3C12 PNRC2 CEP83 SNRPA HAUS6 RAD51AP1 CENPU MCM2 FANCC APOBEC3B CWF19L1 H2AC25 KIF14 ABHD2 TRIM45 SPATS2 FANCA CSE1L REEP4 NCAPG2 PIMREG SUV39H1 GINS2 RAD51B NSD2 RRM2 SCLT1 AZIN1 JADE1 TTK ARHGAP19 C1orf174 NT5C3A TCP1 PPP3R1 DUT SSBP2 TDP1 ZNF100 PCNT MRE11 HSPA8 SMC3 DCPS TEDC1 HNRNPH1 CDCA7L CDKN2C NRGN HNRNPA2B1 NEDD1 RDX H2BC14 FANCB G3BP1 CDKN2D SLC1A5 KIF2C HMGB1 H2AC4 NUP93 USP37 CHCHD3 SAXO6 SF3B3 CENPM ANKRA2 HELLS DCLRE1A RAD23B H3C2 ZNF92 DDX10 ATF4 MTBP KNSTRN TTLL4 TUBB RRP9 TSEN15 PRKDC ZBTB14 NCOA5 MYBL1 PCF11 FBXL20 HS2ST1 LIN9 EBAG9 CDT1 NCAPD2 LNPK ATAD3B PHTF2 TUBD1 TONSL THAP12 ATF7IP ARID2 RRM1 DDX39A RUMY4 L3MBTL2 CCDC150 HMMR CCDC77 XRCC3 DLGAP5 RAB8A TCF19 ZNFX1 MSH6 NIF3L1 BUB3 KCTD9 TEX30 SPAG9 C9orf40 PGP RAD51C FANCL MCM6 TOPBP1 CENPE SLC16A1 SACK1D RAD18 LAS1L PBX3 JPT1 USP1 MMS22L BCL2L12 DCK CKLF INCENP ASPM HAUS5 DNMT1 BIRC5 UNG XRCC4 SUPT16H ALG10 SMC6 CARHSP1 EXOC4 POLR3K KMT5A RANBP1 SYNCRIP CENPF DDX46 GART TOR1AIP1 H2AC16 HLTF EXOSC9 BTG1 KLHDC4 NCAPH2 RANGAP1 BRIP1 WRN RFC5 ZNF184 PAFAH1B3 ZRANB3 GNL3 MELK UBE2C HAUS2 PHF19 ABCE1 MYADM EBP WDR4 CENPL RNF2 ORC6 CNTROB MED30 MAT2A SPDL1 DEPDC1 TMEM97 EIF3A TXNDC12 AURKB NAP1L1 CDC42EP4 PKNOX1 DARS2 DNMT3B RAD21 USP53 XTBD1 AHCTF1 ZNF367 ZNF107 PRKAA1 SFR1 LSM5 TOP1 THOC1 STAG1 MRPS18B H4C8 GTSE1 MCM10 AMD1 RUNX1 DEK SHCBP1 HROB UCHL5 ZNF45 ACD PASK CDC7 IFT80 MIS12 ORC2 MYO19 STMN1 CENPK FBXO5 YEATS4 WRAP53 SMIM14 KIF22 KHK NF2 DDIAS FASTKD4 TMEM138 HMGB2 RAD23A EIF4E PNN SKA2 SMPD4 CENPO DCAF1 RMI2 CHEK1 CCDC14 ILF3 PPP3CB LONP1 RPIA MTHFD1 TACC3 RCC1 COQ7 SLC29A1 DPYSL2 C5orf34 BMPR1A HSPE1 ZWILCH HSP90AA1 CCDC15 IFRD2 RBL1 CENPC FUS ATAD2 SEC22C MRTO4 DCP2 RTTN TUBA1C EWSR1 CDK5RAP2 GADD45A CAD KHDRBS1 TMEM39B SLC25A19 MARCKS CEP85 RSRC1 HNRNPA3 KDM1A NFATC2IP HNRNPA1 PMF1 SGO1 GPATCH4 EHBP1 CAND1 H3C3 EZH2 LYRM7 NOC3L HNRNPU TRAIP CDKAL1 BORA C5orf24 SENP1 CKAP5 TCERG1 CEP57 DCAF16 DR1 PCNA RNPS1 SGO2 DZIP3 ZNF267 ESPL1 GINS1 ZNF138 CDC6 TOP2A NUSAP1 G2E3 KPNB1 NUP160 KLHL23 HMGXB4 POLA2 CDK4 NAPEPLD RPA2 ODF2 ATF2 NXT1 MTRFR MAD2L1 HEATR1 STK17B FANCD2 EIF3B UBR7 AHI1 CHRAC1 KIF4A NUP107 GPR180 GINS4 POC1A FANCI RAD9A CWC27 EME1 DDX21 PPIH H2AC6 NCAPG NUP153 HAUS3 TIPIN RFT1 GTPBP2 SUV39H2 PLK1 RBBP4 H4C1 ASXL1 RHEB VRK1 TCOF1 SMC1A FKBP7 ANLN PATL1 ETV5 CCDC18 ZNF146 PSRC1 THEM4 SERTAD3 HAUS7 HNRNPH3 ARL6IP1 PALB2 POC5 ZNF684 NOLC1 SPC25 FKBP5 OXNAD1 CCSAP ZNF714 POLD1 MAGOHB SNRNP25 DHX15 AK2 SMARCA5 HNRNPA0 ORC3 CIP2A IQGAP3 NPAT SP1 MDC1 LSM4 TFDP1 SASS6 SMNDC1 NOTCH2 RAD51 CENPN CKAP2 CDCA2 ATP23 CENPQ SLBP CENPP WDR76 PRR11 HSPA9 LIN54 SRSF2 CCT5 PGAP2 CTDSPL2 ANP32E RTKN2 FAM111A BAZ1B CDKN3 CISD2 SMCHD1 PIF1 MACIR HAUS4 ERI1 PARPBP SLFN11 DBP NET1 CDCA3 NUP43 CEP57L1 SNRNP40 RPL39L DCLRE1B PRIMPOL HYLS1 CBX3 DNA2 GRK6 HMGN2 SEC14L1 NUP58 RMI1 FAM110A TOE1 H4C13 DBF4B DHTKD1 ALMS1 ARRB2 H4C5 SLF1 COX20 USP28 MTFR2 NEMP1 PSIP1 H2AC20 BUB1 H2AC11 RNASEH2A CCNB1 CCDC34 PKMYT1 TFAP4 FAR1 LSM3 PRPF4 ACP1 KATNA1 NCAPD3 ARHGAP11B RNF26 CLN6 EXO1 C4orf46 H2AX CCNB2 WDR46 XRCC2 PPAN-P2RY11 PRIM2 RBM8A PLK4 KIF24 ARL13B NUDC RDM1 POLD2 SLC1A4 CDCA8 TTF1 BCS1L ZNF680 ZNF587 ARHGAP11A NCBP1 PBRM1 CDCA7 KIF18B TNPO3 LDLR GINS3 PMAIP1 PTBP2 E2F1 RAD54L MIS18A LRRC45 SAAL1 TMX1 NEK2 GEN1 GGH TRA2B ZNF24 H3C7 GGCT IFRD1 TMEM209 ARHGEF39 FRAT2 TPX2 TOP3A RNPC3 NUP205 NUDCD2 FIRRM TP53INP1 PLSCR1 PDS5B FOXRED1 ABCB10 H2AC13 LMNB1 ACTL6A HCFC1 CACYBP ZNF530 EIF2AK3 RFC1 KIF11 PTGES3 IFNAR1 CEP97 METTL2B RSBN1 MAZ ATAD3A IPO11 GPR19 AFMID LIAS MNS1 H2AZ2 PPP1R10 EXOSC2 PARP2 MIIP BRCA1 RECQL4 NUP98 SPAG5 STAT1 CCHCR1 EXOSC5 RHNO1 H2AC8 RIF1 ATAD5 MRPL17 SMC4 TTI1 UTP15 CKS1B NUP155 OARD1 ANAPC1 CEP135 CHEK2 DHFR FKBPL LCORL EXOSC8 CBX5 TBC1D31 DDX20 MCM4 GTPBP3 NDC80 BRIX1 ZMYND19 STIL RAPGEF6 SAE1 AURKA SRSF7 PIM1 CDK1 SRRM1 PAICS MCM3 POP7 PFAS PIGK SAPCD2 RAD54B EMG1 FIGN NUDT1 H2AC15 FNBP4 THRAP3 H1-2 RNASEH2B MYC CCNE1 H4C3 TRIM37 ZWINT GRPEL2 IQCB1 MCM7 IFIH1 PSMC3IP TMEM18 HACD2 RFC4 OIP5 PKP4 MRPL3 SHMT2 NOP58 STIP1 ZNF85 SMC5 UBE2T DEPDC1B SS18 RFWD3 MPHOSPH9 CDK2 DTL HNRNPF HDGF CUL3 TICRR H2AZ1 NDC1 RPL22L1 H2AC21 CEP72 ZW10 OBI1 NIPBL TEDC2 CFLAR CREBZF DGCR8 CENPA FOXM1 KNL1 CCNA2 E2F8 NTAQ1 BLM H2AC7 ANKRD17 RMND1 SLC38A1 C2orf69 CDC20 SAP30 DCAF15 CCNF ESCO2 ECT2 MIS18BP1 HINT3 HMBS H2BC21 WBP11 CENPH TRIP13 LBR METTL4 ERCC6L DDX11 NAA15 ASF1B H2AC12 FAM76B CDC45 SMC2 CASP8AP2 SKA1 FAF1 KIF18A POLR1E TTF2 EAF2 CEP20 MAP3K20 SKA3 CLSPN SKP2 TRIM59 ZMYM1 DOLPP1 HIRIP3 EXOSC3 CEP152 RFC3 UTP4 MKI67 H3C4 TMPO WDHD1 HAT1 FANCM KIFC1 LIN52 PPAT CLIC4 POLA1 MCM8 BCLAF1 ZNF518A AEN CPAP MCM5 SP4 HAUS8 NASP SLC3A2 GTF3C2 MND1 DSN1 CTCF PRC1 TIMELESS PCLAF ACACA FAM111B ARL6IP6 OPA1 FBXO4 PTBP1 CDC25A GABPB1 H2BC9 NUCKS1 FAM161A MUTYH CIT DCLRE1C POLE UBE2S ZNF724 POLQ HSPD1 SIVA1 CHTF18 IFT25 LCMT2 MEIS2 H2AC17 HMGB3 ARRDC3 NUP85 DNAJC9 E2F2

Column: pbio.3000178.s012.xlsx-p53_targets-BLOC1S2
Genes (306): TET2 RABGGTA IGDCC4 TM7SF3 HRAS VCAN TRAF4 PANK1 GRHL3 BRMS1L GDF15 GPX1 SMAD3 CPEB2 LPXN MAP3K12 ARHGAP42 TXNIP TNFRSF10A ISCU S100A2 RGL1 DDB2 LRP1 SERTAD1 TSKU CHST14 DNAI3 EPHA2 TMEM68 TRUB1 DDR1 PRKAB2 H2BC21 SFN SUSD6 APOBEC3C EML2 YAP1 GREB1 BHLHE40 UTP3 ABCB6 PRKAB1 TRIM22 ZMAT3 KIAA1217 SFXN5 KLHL12 RFK MBD5 ITGA3 NKAIN4 CSNK1G1 SCN2A DGKA BTBD10 SYNC HES1 CYFIP2 POLH SYTL1 BBS2 RRM2B HSPA4L FDXR TANC1 TUBB6 MIMS2 IRF2BPL BBC3 NHLH2 NOPCHAP1 RAB1A HEXIM1 RCBTB1 TRIB1 SNX2 PLK2 COQ8A F5 DCP1B ALDH1A3 CDKN1A CYSRT1 ZNF219 DUSP14 ARFGEF2 EPS8L2 COL7A1 GPC1 RAP2B PRKD2 GSS ACER2 TP53 MFAP3L SLC25A45 PDE4C CLCA2 EID2B SMAD5 AGBL5 PCNA LIF KLHDC7A RNF19B CLP1 DNAJB5 BCL9L MRPL39 STAT3 WDR81 TMEM243 SERPINE1 DRAM1 NYNRIN TSPAN11 IER5 BORCS7 ETV7 ZNF337 USP15 CEL BAX TGS1 RPS19 ZNF423 AMZ2 NDUFAF8 CSF1 CAVIN2 PIDD1 PML FCHSD2 NINJ1 POLR2H EFCAB10 TNFRSF10B TSLIG3C PTP4A1 PBLD APOBEC3H TEAD3 ZNF79 CFLAR TRIM35 ORAI3 MDM2 NUPR1 FBXW7 MAST4 RGS16 BCL6 POU3F1 TIGAR SLC30A1 ICOSLG AK3 TP53I3 CCNG1 PSTPIP2 AKAP9 RAD51C PADI4 KCTD1 MARF1 SULF2 ATF3 CDIP1 GNAI1 BTG2 TLR3 PTEN TNFAIP8 MRPL49 TRIM32 IGFBP7 BTG1 KCNN4 GPR87 SLC9A1 ZC3HAV1 COBLL1 EI24 PRDM1 RNF144B BLCAP SUPT7L ANXA4 PPP4R3A SERPINB5 KRT15 GADD45A PLXNB2 EDN2 UQCC1 PARD6B NTPCR ASCC3 HHAT FBN2 NDUFV3 ASTN2 POU2F2 ZNF564 PPFIBP1 AEN LIMA1 BCL10 TMEM131 CDH8 EPM2AIP1 ZNF385A SPATA18 DHRS3 SRA1 RRAD ZNF561 MICALL1 ISYNA1 DYRK3 MCC TEPSIN NEFL LNPEP SLC4A11 APOD EFNB1 GASK1B TP53INP1 TMEM63B CD82 GBE1 BCL2L1 FLRT2 ADIRF SESN1 TMEM64 SLC12A4 FBXO22 LCE1E IER3 SEMA3B CCDC90B ACTA2 RPS27L TNFRSF10C GABARAPL2 FCHO2 PMAIP1 CNOT6 SOCS4 GNAS RIN1 ARAP1 SLC46A1 TRIP6 PLK3 KRT8 MUC2 CROT TNFRSF10D TCAIM OBSL1 SCRIB PRRG2 FAS MLF2 NCEH1 CMBL ABCA12 SESN2 MGRN1 MON2 LRATD2 EDA2R TRIAP1 PHLDA3 APAF1 PPP1R3C RALGAPB SAC3D1 STX6 CDC42SE1 LMNA MFGE8 ANKRA2 VWCE PHPT1 INKA2 LRPAP1 ZNF37A REV3L XPC RETSAT PPM1D RGMA TLCD1 PARD6G NADSYN1 GCH1 CPSF4 IKBIP E2F7 ITPKC
